Paper: PMC12143766
Source: Rummagene, which extracts columns of genes from supplementary tables. Genes are given as human symbols even where the study used another organism, and not in the table's order.

Column: mmc1.pdf-4-Target
Genes (7): CCL11, DSG1, HPRT1, IL13, IL5, POSTN, SPINK7
